Source: Rummagene, which extracts columns of genes from supplementary tables. Genes are given as human symbols even where the study used another organism, and not in the table's order.

Genes (7): CD163 VEGFA CD86 STAT3 MRC1 IL10 ARG1
Column: fonc-11-661431.nxml--Genes
Caption: as an internal reference gene. The primers used in the study are listed in **Table 1**  Primers used for RT-qPCRβ-actinLINC00467STAT3U6MALAT1CD86INOSCD163MRC1ARG1IL10VEGF

Paper: PMC8170392
